Paper: PMC10564894
Gene lists read by software from the paper's tables and supplementary files (Rummagene). Names were converted to human gene symbols, whatever the organism studied; row order is not kept.

Column: 41467_2023_42135_MOESM4_ESM.xlsx-KSHVPuro_GO-Analysis_BP_All-QueryID; 41467_2023_42135_MOESM4_ESM.xlsx-KSHVPuro_GO-Analysis_BP_All-Symbol
Caption: A number of cellular genes has changed during KSHV reactivation or NAT**1**  Supplementary Data 1
Genes (114): EVC EPHX1 CHPF HEY1 HES1 SIGMAR1 CCS NDUFAB1 DNAJC6 COL8A1 VCAM1 CCDC102A DNAAF11 ADAMTS9 PLEKHH2 SUCLG1 ID3 PCBD1 HPCAL4 COL4A1 JAG1 CTSF SLC44A2 POGLUT2 LITAF MPC2 MSRB1 GUCY1B1 RGS10 TNNT1 PEF1 HNF1B RCBTB2 SH3GL1 H2BC3 F11R NGF CDKN1B VLDLR PTGFR TRAFD1 PARD6B PRKCD UBN1 TBC1D12 TRIM5 RSPO3 IGFN1 PAQR8 MYOM2 TEX2 SEMA5A RAB15 NRARP RGS5 ALDH1A1 EPHA5 TINAGL1 SUFU MCEE CCND1 CRABP2 PTPRS EPAS1 TGFB1I1 FBN1 CPEB2 NET1 PRKD1 DAG1 FABP5 EFNB2 RRAS H4C3 DNMT3B NAB1 JADE3 CEP70 CDH16 H4C13 CALD1 PSPH GALNT14 SEPTIN8 SLC41A2 RAB40B RND3 COMMD7 SH3BP5 SLC26A7 FMNL2 FOXC1 EEF1A2 JARID2 CDCA7L QPRT SNAI2 FREM2 HIGD2A GLUD1 TEX30 ITGA5 IFNGR2 HOOK1 ADRB2 DPM3 PBX1 H4C1 KCTD12 NDUFA8 FHL3 ISYNA1 CYP24A1 TNFAIP6

Column: 41467_2023_42135_MOESM4_ESM.xlsx-KSHVPuro_GO-Analysis_BP_All-QueryID_1; 41467_2023_42135_MOESM4_ESM.xlsx-KSHVPuro_GO-Analysis_BP_All-Symbol_1
Caption: A number of cellular genes has changed during KSHV reactivation or NAT**1**  Supplementary Data 1
Genes (96): IFI6 MAN1A1 YEATS4 AKIP1 RGS2 ISG15 KRT8 IFI35 USE1 HOXB6 MYBBP1A IFI44L TFPT PLOD2 GJA1 CD44 FOXE1 PLAUR BASP1 HEG1 IFITM1 SRGN LAP3 IL7R IL6 IFITM3 ZBTB2 GNL3L RRP1 LXN PSMB6 FHOD1 IFI44 UHRF1 SUMO3 POLR1G CYP1B1 ZNF593 SENP3 SERPINE1 TIMM10 CLUH MT1E EIF2AK2 INSIG1 SOCS3 TUBB6 POLR2L SLC1A3 HMGN5 GALK1 COL7A1 CFI CCT2 COX17 NDUFAF2 TSC22D1 DDIT4 GTF3C6 RIGI QPCTL ANP32A MMP1 DDX39A ATF3 IFI16 HELZ2 FOSL1 SDF2L1 SURF2 IFIT3 ITGB3 TRPM8 RFK PARP9 UHMK1 DDX60 PLSCR1 PLS3 ITPA LY6E DDX49 PORCN CXCL1 EPYC SNF8 JAK2 MYCBP2 IFIT1 SAMHD1 CTSD ASIP CCDC86 SH3BGRL3 H3C1 C1QBP

Column: 41467_2023_42135_MOESM4_ESM.xlsx-KSHVPuro_GO-Analysis_CC_All-QueryID; 41467_2023_42135_MOESM4_ESM.xlsx-KSHVPuro_GO-Analysis_CC_All-Symbol
Caption: A number of cellular genes has changed during KSHV reactivation or NAT**1**  Supplementary Data 1
Genes (115): FBN1 TNFAIP6 HPCAL4 IFNGR2 SUCLG1 ISYNA1 DPM3 DNMT3B CCDC102A RND3 QPRT PAQR8 RSPO3 SUFU EVC SNAI2 CDCA7L JAG1 CDKN1B RRAS FOXC1 EFNB2 CYP24A1 NDUFAB1 SEPTIN8 JADE3 F11R SIGMAR1 VCAM1 RGS5 PTPRS ADAMTS9 DNAAF11 HOOK1 SLC41A2 RAB40B FMNL2 PARD6B HNF1B GALNT14 RCBTB2 H2BC3 ARMCX2 RAB15 EPHX1 SH3GL1 CTSF HES1 PLEKHH2 TGFB1I1 CHPF PSPH DAG1 PCBD1 POGLUT2 H4C1 COL8A1 SLC26A7 NDUFA8 MYOM2 EPAS1 MSRB1 CRABP2 GUCY1B1 LITAF EEF1A2 PTGFR CCND1 TINAGL1 NET1 UBN1 KCTD12 FABP5 PRKD1 COMMD7 CPEB2 HEY1 ADRB2 ALDH1A1 PRKCD ITGA5 IGFN1 NAB1 PBX1 DNAJC6 JARID2 TIMD4 FREM2 H4C3 MPC2 CALD1 EVA1B HIGD2A RGS10 KLHDC2 TRIM5 SH3BP5 VLDLR NGF SLC44A2 TEX30 CEP70 EPHA5 CCS GLUD1 PEF1 TNNT1 TEX2 CDH16 COL4A1 MCEE H4C13 ID3 FHL3 SEMA5A

Column: 41467_2023_42135_MOESM4_ESM.xlsx-KSHVPuro_GO-Analysis_CC_All-QueryID_1; 41467_2023_42135_MOESM4_ESM.xlsx-KSHVPuro_GO-Analysis_CC_All-Symbol_1
Caption: A number of cellular genes has changed during KSHV reactivation or NAT**1**  Supplementary Data 1
Genes (100): IFIT3 CXCL1 MYCBP2 DDIT4 SH3BGRL3 PLS3 MYBBP1A KRT8 DDX60 IFI6 CCDC167 PLOD2 IL6 C1QBP UHMK1 PLSCR1 TUBB6 FOSL1 TSC22D1 SUMO3 AKIP1 ITGB3 CD44 EIF2AK2 GTF3C6 EPYC POLR2L SLC1A3 SURF2 CYP1B1 ZBTB2 ITPA TMEM160 RFK CTSD PLAUR PARP9 RRP1 HOXB6 IFI44 MAN1A1 IFITM1 KRT80 TFPT IFI35 PORCN SERPINE1 SDF2L1 SOCS3 SENP3 COX17 GALK1 RGS2 ISG15 TRPM8 COL7A1 IFIT1 YEATS4 HELZ2 ASIP HEG1 DDX39A IL7R MMP1 CCT2 OXLD1 LAP3 IFITM3 USE1 SAMHD1 RIGI BASP1 H3C1 PSMB6 LXN HMGN5 GNL3L INSIG1 LY6E TIMM10 ATF3 SRGN CCDC86 ZNF593 GJA1 CFI JAK2 MT1E CLUH ANP32A FHOD1 SAMD9 IFI16 UHRF1 FOXE1 SNF8 IFI44L POLR1G NDUFAF2 QPCTL

Column: 41467_2023_42135_MOESM4_ESM.xlsx-KSHVPuro_GO-Analysis_MF_All-QueryID; 41467_2023_42135_MOESM4_ESM.xlsx-KSHVPuro_GO-Analysis_MF_All-Symbol
Caption: A number of cellular genes has changed during KSHV reactivation or NAT**1**  Supplementary Data 1
Genes (113): NET1 PBX1 TRAFD1 PTPRS NGF CEP70 TEX30 PAQR8 TINAGL1 F11R H4C13 CCDC102A SIGMAR1 UBN1 EFNB2 CRABP2 SLC41A2 PARD6B SH3GL1 PEF1 IGFN1 FHL3 SLC26A7 SEMA5A SEPTIN8 TRIM5 NDUFA8 CCND1 HPCAL4 H2BC3 ITGA5 GUCY1B1 EVA1B SLC44A2 RSPO3 EPAS1 TBC1D12 RGS5 FOXC1 PLEKHH2 EPHA5 SNAI2 MSRB1 NDUFAB1 CYP24A1 MPC2 MCEE TNFAIP6 JARID2 FABP5 CDH16 CALD1 RRAS FBN1 CPEB2 DNAJC6 LITAF QPRT DAG1 SUCLG1 CHPF RND3 RCBTB2 CDKN1B TGFB1I1 H4C1 H4C3 PCBD1 GLUD1 PTGFR EEF1A2 PSPH HEY1 SECISBP2L ADRB2 DNAAF11 FREM2 COMMD7 RGS10 CDCA7L ISYNA1 DPM3 PRKD1 MYOM2 JADE3 SUFU RAB15 COL4A1 CTSF PRKCD KCTD12 VLDLR GALNT14 POGLUT2 NAB1 FMNL2 ID3 SH3BP5 HOOK1 TNNT1 DNMT3B RAB40B HES1 ALDH1A1 HNF1B JAG1 COL8A1 TEX2 IFNGR2 VCAM1 CCS ADAMTS9 EPHX1

Column: 41467_2023_42135_MOESM4_ESM.xlsx-KSHVPuro_GO-Analysis_MF_All-QueryID_1; 41467_2023_42135_MOESM4_ESM.xlsx-KSHVPuro_GO-Analysis_MF_All-Symbol_1
Caption: A number of cellular genes has changed during KSHV reactivation or NAT**1**  Supplementary Data 1
Genes (97): SH3BGRL3 IFI16 NDUFAF2 TSC22D1 KRT8 ZNF593 GJA1 DDIT4 GALK1 PLAUR ITPA POLR2L CYP1B1 SAMD9 SDF2L1 HMGN5 SURF2 DDX49 SLX9 SERPINE1 DDX39A GNL3L RFK IFITM1 RGS2 COL7A1 HEG1 TFPT IFI35 IL6 GTF3C6 ASIP POLR1G MYBBP1A PLS3 SOCS3 EPYC EIF2AK2 IL7R SLC1A3 JMJD4 AKIP1 IFIT1 CLUH C1QBP TRPM8 PLSCR1 MAN1A1 MMP1 ITGB3 HOXB6 SRGN DDX60 IFIT3 KRT80 FOSL1 UHRF1 LAP3 CCT2 CTSD UHMK1 CXCL1 SUMO3 SNF8 MYCBP2 BASP1 SAMHD1 PORCN JAK2 YEATS4 FOXE1 ISG15 HELZ2 H3C1 ANP32A RIGI TIMM10 INSIG1 LXN SENP3 CD44 PLOD2 IFI6 FHOD1 PSMB6 MT1E CCDC86 COX17 PARP9 QPCTL ATF3 ZBTB2 CFI RRP1 IFITM3 TUBB6 USE1

Column: 41467_2023_42135_MOESM4_ESM.xlsx-KSHVPuro_Pathway-Analysis-QueryID; 41467_2023_42135_MOESM4_ESM.xlsx-KSHVPuro_Pathway-Analysis-Symbol; 41467_2023_42135_MOESM4_ESM.xlsx-KOWT_Pathway-Analysis_All-QueryID; 41467_2023_42135_MOESM4_ESM.xlsx-KOWT_Pathway-Analysis_All-Symbol
Caption: A number of cellular genes has changed during KSHV reactivation or NAT**1**  Supplementary Data 1
Genes (55): SUCLG1 EPHA5 PRKD1 EPAS1 GUCY1B1 H4C13 GLUD1 NDUFAB1 CTSF ID3 ITGA5 COL4A1 EPHX1 DPM3 PTGFR QPRT FABP5 IFNGR2 VCAM1 CCND1 ADRB2 RRAS SLC26A7 SEPTIN8 PBX1 CDKN1B MCEE CYP24A1 SEMA5A DAG1 CHPF SUFU SH3GL1 EEF1A2 PSPH GALNT14 NDUFA8 H2BC3 CCS EFNB2 HES1 DNAJC6 JAG1 ALDH1A1 NGF CALD1 PARD6B ISYNA1 HNF1B H4C3 SNAI2 F11R PRKCD H4C1 DNMT3B

Column: 41467_2023_42135_MOESM4_ESM.xlsx-KSHVPuro_Pathway-Analysis-QueryID_1; 41467_2023_42135_MOESM4_ESM.xlsx-KSHVPuro_Pathway-Analysis-Symbol_1; 41467_2023_42135_MOESM4_ESM.xlsx-KOWT_Pathway-Analysis_All-QueryID_1; 41467_2023_42135_MOESM4_ESM.xlsx-KOWT_Pathway-Analysis_All-Symbol_1
Caption: A number of cellular genes has changed during KSHV reactivation or NAT**1**  Supplementary Data 1
Genes (45): IFITM1 MMP1 SUMO3 RFK MAN1A1 RIGI CFI JAK2 PLAUR RGS2 IL7R EIF2AK2 COX17 CD44 TRPM8 PLOD2 SNF8 ITPA PSMB6 USE1 ASIP LAP3 TUBB6 GJA1 COL7A1 FOSL1 SERPINE1 IL6 CXCL1 CTSD ISG15 H3C1 SLC1A3 PORCN GNL3L SOCS3 POLR2L IFIT1 CYP1B1 C1QBP ITGB3 DDIT4 ATF3 MT1E GALK1

Column: 41467_2023_42135_MOESM4_ESM.xlsx-KOWT_GO-Analysis_BP_All-QueryID; 41467_2023_42135_MOESM4_ESM.xlsx-KOWT_GO-Analysis_BP_All-Symbol
Caption: A number of cellular genes has changed during KSHV reactivation or NAT**1**  Supplementary Data 1
Genes (23): CEBPB LXN ITGA3 IGFBP4 FLNC IMPA2 C3 IFI16 AMIGO2 DBN1 IER3 ID1 SERPINE1 EPYC UBE2L6 TGFBI COL7A1 COL1A1 LUM PTPN13 APOL1 TXNIP MMP1

Column: 41467_2023_42135_MOESM4_ESM.xlsx-KOWT_GO-Analysis_BP_All-QueryID_1; 41467_2023_42135_MOESM4_ESM.xlsx-KOWT_GO-Analysis_BP_All-Symbol_1
Caption: A number of cellular genes has changed during KSHV reactivation or NAT**1**  Supplementary Data 1
Genes (35): CD83 MYOM2 ANXA3 TNFRSF19 SEMA5A PMP22 SORT1 TEX2 STARD4 KRT18 CALD1 NGF ODC1 MAMDC2 PHLDA2 GBX2 CCN2 PTX3 NDUFB7 NUAK1 DSP RAB15 ENC1 IGFN1 LAMA4 ANKRD1 AGAP1 PDE6B TEAD1 SPDL1 TEAD4 CGN RAB20 FRMD4A SGPL1

Column: 41467_2023_42135_MOESM4_ESM.xlsx-KOWT_GO-Analysis_CC_All-QueryID; 41467_2023_42135_MOESM4_ESM.xlsx-KOWT_GO-Analysis_CC_All-Symbol; 41467_2023_42135_MOESM4_ESM.xlsx-KOWT_GO-Analysis_MF_All-QueryID; 41467_2023_42135_MOESM4_ESM.xlsx-KOWT_GO-Analysis_MF_All-Symbol
Caption: A number of cellular genes has changed during KSHV reactivation or NAT**1**  Supplementary Data 1
Genes (24): TGFBI C3 COL7A1 IFI16 IMPA2 AMIGO2 APOL1 LUM LXN EPYC TXNIP DBN1 PTPN13 COL1A1 KRT81 UBE2L6 IER3 SERPINE1 ID1 FLNC IGFBP4 CEBPB MMP1 ITGA3

Column: 41467_2023_42135_MOESM4_ESM.xlsx-KOWT_GO-Analysis_CC_All-QueryID_1; 41467_2023_42135_MOESM4_ESM.xlsx-KOWT_GO-Analysis_CC_All-Symbol_1
Caption: A number of cellular genes has changed during KSHV reactivation or NAT**1**  Supplementary Data 1
Genes (37): LAMA4 ANXA3 CGN PMP22 TNFRSF19 DSP CCDC167 CALD1 GBX2 NGF FRMD4A ANKRD1 TEX2 NDUFB7 SORT1 PTX3 IGFN1 ODC1 PHLDA2 RAB20 ENC1 KRT18 SEMA5A MYOM2 TM4SF20 STARD4 CD83 SPDL1 TEAD4 SGPL1 AGAP1 TEAD1 MAMDC2 CCN2 RAB15 PDE6B NUAK1

Column: 41467_2023_42135_MOESM4_ESM.xlsx-KOWT_GO-Analysis_MF_All-QueryID_1; 41467_2023_42135_MOESM4_ESM.xlsx-KOWT_GO-Analysis_MF_All-Symbol_1
Caption: A number of cellular genes has changed during KSHV reactivation or NAT**1**  Supplementary Data 1
Genes (33): MYOM2 STARD4 DSP NGF TEAD1 MAMDC2 SGPL1 PTX3 PMP22 LAMA4 CCN2 RAB20 ANKRD1 AGAP1 ODC1 CALD1 IGFN1 SPDL1 KRT18 FRMD4A PDE6B ENC1 NDUFB7 SORT1 GBX2 SEMA5A TNFRSF19 RAB15 TEX2 ANXA3 CGN NUAK1 TEAD4
